Source: Rummagene, which extracts columns of genes from supplementary tables. Genes are given as human symbols even where the study used another organism, and not in the table's order.

Genes (11): ST8SIA2 S100B DYNC2I1 BDNF HTR2A CHL1 RORA CREB1 NCAPG2 GSK3B HOMER1
Column: 12325_2018_781_MOESM1_ESM.docx-0-Supplementary_table_1_Trends_of_genetic_effects_on_treatment_outcome
Caption: Supplementary material 1 (DOCX 53 kb)

Paper: PMC6182627
